Paper: PMC11306108
Source: Rummagene, which extracts columns of genes from supplementary tables. Genes are given as human symbols even where the study used another organism, and not in the table's order.

Column: 41564_2024_1750_MOESM2_ESM.xlsx-Proteins_surveyed-Gene_Name_Symbol
Genes (115): ABCD1, ADNP, AGA, AKT1, ANG, ANXA1, ANXA2, APP, ARSA, ASPA, BCL2, BDNF, CDNF, CLU, CNGB3, CNTF, CRH, CSF3, CTNNBL1, CTSA, CYP2J2, DDC, DHCR24, DNAJC5, ENO2, EPO, FMR1, FUCA1, GAA, GAD1, GAD2, GAL, GALC, GAN, GBA1, GCG, GCH1, GDNF, GHRL, GLA, GLB1, GM2A, GNS, GUSB, HEXA, HEXB, HGF, HGSNAT, HIF1A, HMOX1, HTRA2, IDS, IDUA, IGF1, IGF2, IL18BP, KCNN3, LEP, MAN2B1, MANF, MAPK7, MECP2, MEF2C, MME, MT-ND4, NAGLU, NDP, NFE2L2, NFIL3, NGB, NGF, NMNAT1, NMNAT2, NPY, NRG1, NRTN, NTF3, PARK7, PGF, PINK1, PPT1, PRDX1, PRDX3, PRDX6, PRKN, PROC, PSAP, RGS2, RPE65, S1PR1, SERPINF1, SERPINI1, SGSH, SH3BP5, SIRT1, SMN1, SMPD1, SPON1, SST, STC1, SUMF1, TFEB, TH, TIMP1, TIMP2, TP53, TPP1, TRAP1, TXN, UBE3A, UCHL1, UCP2, UPF1, VEGFA, VEGFB
